Paper: PMC13587650
Source: Rummagene, which extracts columns of genes from supplementary tables. Genes are given as human symbols even where the study used another organism, and not in the table's order.

Column: CHEM-32-e71206-s001.pdf-57-C14
Genes (8): C12orf57, C3, C4A, C9, CD82, NUCLEOLIN, PLAC8, POLR3F

Column: CHEM-32-e71206-s001.pdf-57-C15
Genes (13): C12orf57, C2, C3, C4A, C5, C6, CD82, CKLF, MIEN1, NUCLEOLIN, POLR3F, POLR3H, TBL1XR1

Column: CHEM-32-e71206-s001.pdf-57-C16
Genes (10): C2, C5, C6, C7, CKLF, MIEN1, POLR3G, POLR3H, SUPT20H, TBL1XR1
